Paper: PMC5863855
Gene lists read by software from the paper's tables and supplementary files (Rummagene). Names were converted to human gene symbols, whatever the organism studied; row order is not kept.

Column: 12885_2018_4229_MOESM5_ESM.xlsx-Clinical_dataset-gene
Caption: S1. The clinical dataset acquired during the current study are provided in Additional file **5**  Table S4. Clinical Dataset. Spreadsheet with code-book, containing pathogenic germline gene mutation, hereditary breast cancer risk factors, clinical characteristics, and outcomes in the cohort of breast cancer patients (N = 457). (XLSX 65 kb)
Genes (10): ATM, BRCA2, TP53, RAD51, PMS2, PALB2, BRIP1, RAD50, BRCA1, BARD1

Column: 12885_2018_4229_MOESM2_ESM.xlsx-Supplemental_Table_S1-Table_S1_Carriers_of_pathogenic_mutations_with_their_clinical_risk_factors_and_ClinVar_accession_numbers_for_variants
Caption: mutation carriers were 3.04 (95% CI 1.40–6.58; P = 0.005) for recurrence or death, **2**  Table S2. Effects of BRCA germline mutation and other prognostic factors (all covariates) on clinical end points by Cox proportional hazards analysis. The four clinical end points are: breast cancer (BC) recurrence or death, BC recurrence (locoregional or distant), distant recurrence, and death from any cause. Both univariate and multivariate analyses are shown. Statistically significant P-values (< 0.05) in the multivariate analyses are shown in bold. (XLSX 14 kb)
Genes (11): RAD51D, PALB2, BRCA2, RAD51C, BRCA1, TP53, BRIP1, ATM, PMS2, BARD1, RAD50
